Paper: PMC11863902
Gene lists read by software from the paper's tables and supplementary files (Rummagene). Names were converted to human gene symbols, whatever the organism studied; row order is not kept.

Column: 13287_2025_Article_4186.nxml-Table_1-Gene
Genes (9): PDK2, SLC7A11, SPP1, ACSL4, GPX4, PDK1, PDK3, PDK4, FTH1
